Paper: PMC11232224 (part 2 of 2)
Gene lists read by software from the paper's tables and supplementary files (Rummagene). Names were converted to human gene symbols, whatever the organism studied; row order is not kept.

Column: 12864_2024_10581_MOESM1_ESM.xlsx-Sheet1-Unnamed_4
Genes (1146): PHLDA1, RGS7, TNRC6C, MAGEF1, PRDM11, KIAA1549, CLIC4, OGFRL1, UBE2V2, TNS1, DKK3, DENND2A, HHLA2, CSNK1G3, KCNMB2, TRAM1L1, VRK2, ATP11A, KCNH7, ERBB4, QKI, SLC25A13, CAMK1G, UPP2, CA1, CSMD3, IL7, XYLB, GPR37, NLRC4, LRR1, ESRRG, LRRC74A, SLC30A6, SRBD1, CHN1, SIX3, PITRM1, UBC, TG, GALNTL6, KRR1, ZBBX, CD83, GDF1, METTL21C, SH3TC1, SPAG6, FHIP2A, FTMT, MAGI1, KCNC2, CLIP3, HS6ST3, SPICE1, TOX3, C2CD5, PLEKHG3, KATNB1, CCSER1, LRRC72, MARCO, CD109, PDHX, SPATA31D1, TMPO, TGIF2, ACAP2, GALNT13, TENT4A, YWHAZ, DSCAM, DLGAP4, FRMD6, TEN1, NEK2, TSPYL5, SORCS1, CTTNBP2, THSD7A, EIF2AK3, IGFBP7, TSHZ2, DCP1A, LSAMP, BPNT2, CHCHD3, PALB2, CHD6, PLK1, SLC5A9, ATP10B, MRPL1, FBF1, MTX1, CHCHD7, DZIP3, ANKMY2, CDIN1, RBFOX1, MELTF, KCNA4, VPS50, KLF12, COL28A1, PTPN12, SPTLC3, AP1G1, SIPA1L1, IPO8, UBXN2B, NPAS3, NDST3, NPR1, NLN, ATXN1L, DLG2, ZP4, CDC42EP3, SLC35B2, CACNA2D3, ATP1B1, USP47, DAPK1, CDK5RAP2, KCNJ6, API5, RFC3, ACVR2A, MUSK, PTER, USH1C, ZEB2, TTI1, CAAP1, ESD, CLEC5A, SYT14, CELF2, LDHAL6B, CD101, MPPED2, EXOC4, ARRDC3, GARIN1A, MANEA, NEDD9, STARD13, RASA1, SLC26A3, EML5, GNAI1, VTCN1, MAPK10, RPL23A, MOB3B, ARF6, MIDEAS, MYL9, GCM2, SENP5, HSP90AB1, MPDZ, PEX2, NDC80, C6orf118, BTBD10, RDH14, UPF1, FABP1, C5, HNRNPA3, EPB41L2, ASNS, EBAG9, SLC6A15, CIBAR1, MED6, RWDD3, CAPN5, TBCA, SEC11A, FIBIN, ASB4, CCDC54, AHI1, SH3BP4, IMPDH1, JARID2, GSAP, SHC3, E2F3, NEDD4, PAQR3, GNG2, MCM8, ABCA13, TUT7, ENAH, PDZRN4, PSAT1, NEUROD6, CTRC, SYNE4, NUDCD1, FIGLA, PLPP3, NDFIP1, ARHGAP20, GHRHR, STK31, DAP3, CTBS, CYSLTR2, ETAA1, PTPN13, C9orf152, ABCA4, TMTC1, FABP6, ZNF704, RPIA, ZNF821, COL12A1, TEX15, SMOC2, STK39, TBL1XR1, PCDH7, KMO, REV1, PLXDC2, TPK1, SEMA3E, EXT1, SPATA6, DENND5B, NRROS, SLC24A2, AHR, NFIB, FSTL5, DCLRE1C, TRIB2, RIMS2, DROSHA, SLC27A6, SCOC, RBFOX3, ASCC3, HES1, OTOA, EPM2AIP1, PEX5L, SENP1, CIMIP6, MICAL2, NUBPL, TUSC3, CA2, N4BP2, ADGRB3, TAFA5, VWC2, CTLA4, GALC, CRIM1, ATP5MC3, PTGER2, POMK, DCSTAMP, ZBED5, KCNAB2, ASPM, KIAA1549L, SOX2, IFTAP, ENPP7, EDNRA, CC2D2A, ANK3, RBM39, DCK, TMEM65, TP53I11, TMEM45B, ADRA1B, HTR5A, LEP, CARMIL1, CELF4, CELF1, EFNA5, FBXO8, HK2, FBXO11, ATP6V1E2, SOX5, NSUN2, FGGY, RAC1, TAT, ITPRID1, BMP7, NEK5, CTNNA2, PLA2R1, F13B, COL1A2, CHRM3, LINGO2, DPP10, SGCD, MAP3K7, INHBA, MBOAT1, LRP12, GALNT18, BMP2, ASCL1, FUT9, ADAMTS3, HS3ST2, RBCK1, TFAP2E, CADPS2, CDKAL1, LIPI, NTRK2, PDC, ODR4, OR10AD1, RORA, ZNF703, PCYT1A, KCNMA1, MARVELD3, CEP85L, PIGF, KCNRG, B3GALT1, MGAT4A, SLC35A3, PRDX3, ARHGEF33, PLEKHG7, MTX2, SOX4, CYP7A1, LTAP1, SOX11, THNSL2, C9orf72, PSMD7, CERS1, AZIN1, SYNM, SDCBP, PTPRE, EDN1, OTP, OPRM1, LPGAT1, GPC5, C1QL2, SPP2, EFR3A, GOLIM4, ADGB, GRK5, SLC35B3, CAV2, CCDC171, PPP1R9A, TXNDC16, TNFSF13B, HHAT, CD47, CAMKMT, SOWAHB, TNP1, MED23, GSTA1, MSR1, SGTB, C7orf25, PIK3C2A, EPB41L1, FGF10, AGA, CD28, NDUFA12, LRRTM3, AKTIP, MCMBP, OBSCN, VEGFC, CCDC121, PAG1, NELL1, CFAP43, OR2K2, INPP4B, UNC5D, TMEM178A, AGR3, MZT1, CREB3L3, SMIM13, CDC73, VPS13C, MIPEP, KLF4, CDH10, MAN1A2, SAMD12, SALL1, TRPS1, HEXA, NR2C1, ISOC1, GOLGA4, PIK3CG, PAK5, KCTD3, SUPT20H, ABTB2, DPM3, RNF217, USP6NL, CDH9, PRR16, IL1B, CD96, POT1, PRLH, ACTL7B, GATAD2B, PDE1C, DCC, LPAR1, FRAT2, GRID1, CDK13, SEC23A, CCL2, HS3ST5, CD34, ZFP64, ERI1, SIX2, HTR1F, GLUL, HSF2, RGS2, CAMSAP1, TMTC2, CHD9, DLEU7, ABRA, FTL, CD59, SRSF7, RALA, SMCO1, UGGT2, CNBD1, THSD7B, HACD2, LYG2, SETD7, ZNF169, CCN4, KYNU, GATA3, METTL15, TFEC, POLD3, ANGPT1, CEP19, ARRDC4, INTU, ZBTB7A, NLGN1, TLE4, CKS2, SLCO3A1, ELOVL2, RIPK4, ZFHX3, TRIB3, FIGN, SASH1, SUV39H2, KCNU1, TBXAS1, RUNX3, RAP1B, UNC13C, SYF2, GC, NAV3, BICC1, C1GALT1, TLE1, TIMP3, SV2B, TEX30, SEMA4F, TTC32, TSPAN19, KIAA1614, KCNT1, PAXIP1, CITED2, SOSTDC1, SND1, OR10W1, KRTCAP2, ABLIM1, DIRAS2, CBLB, DCTN5, SRD5A2, PRLR, FBN2, CAV1, NUDT7, SOHLH1, TBC1D1, MCM4, SMAD2, UBXN7, LAMA4, OXR1, BTBD3, MICOS10, BAZ1A, USP15, TIAM2, DNAH11, SYT1, HDAC9, BCHE, DPYD, SPRYD7, SLC29A1, CAPN11, SCN7A, RPS6KC1, IGSF5, DISP3, B3GNT6, DLG1, SPATA17, JRKL, MIPOL1, XXYLT1, MOS, DNAJB9, THBS3, RPL17, FOXD2, TRANK1, PGAP1, DCAF13, GRIK2, BPI, PLXNA2, HAND2, LRRK1, ROBO2, B3GALT5, USP13, TSKU, COX10, STK33, TFRC, NKAIN3, NMBR, SSPN, NPY, M1AP, NPS, C1D, SLC5A12, MEI4, OPCML, C12orf42, ENPP3, KTN1, MRPL14, RMDN2, ATP6V1C1, ZFPM2, NUCB2, ANKDD1A, ZMAT3, GFRA1, OPA1, SERTAD4, WDFY4, SREK1IP1, CPEB2, STMN2, CMPK2, PLD5, IFT52, DNAJC19, SLU7, VEGFA, PAH, SCIN, ATXN7L3B, PKHD1L1, SOX6, SVEP1, FOXA1, USP44, OXSM, CDNF, FAM13C, CD44, CLDN16, PRKAR2B, OTUD1, UBL3, DNTTIP2, PSKH2, EIF3H, TSHZ1, IFT56, RAB28, RSPO2, HNMT, SKP1, TBX15, CCDC102B, POGZ, EPG5, MORC1, NRSN2, CNOT6L, SCARB1, ARL4C, EFHD2, LRRC4C, C1orf94, ITPR2, SHISAL2B, CAT, TMEM247, IKZF2, PRSS37, GPN1, RALYL, EOMES, GALNT14, CCDC170, KPNA3, KCNS3, ALG11, SNX13, WDR72, CNBD2, IRF2BPL, SDHAF1, BAZ2B, ANLN, METTL9, ZNF134, ZNF710, WFS1, MSRA, OR9Q2, INTS3, MTR, EPHA3, CSRP2, L2HGDH, HDIP1, PAK2, FOCAD, CDH19, IFNK, GJA1, FBXO3, TMEM270, E2F7, UBE2QL1, SCHIP1, MAP2K2, TSPYL6, DPP6, BCAR3, PKN2, ARHGAP26, LRRTM1, KCNIP4, PWWP2A, XKR8, RAB27A, TBC1D5, BBX, KCNN2, NUDT12, TM9SF2, COL6A3, GRXCR1, PLCG1, NFKBIE, RAD23B, LRTM1, MLLT3, TNFRSF19, TUSC1, PLN, SATB1, DGKB, DKK2, IQCJ, DRC7, COX18, EIF4H, ACOX1, MAP4K3, HDGFL1, ACVR1, FAM110B, TMX3, STEAP3, NEBL, TTC9, GPATCH2, CRPPA, FGF1, PTGS2, PHLPP2, TRAT1, SPATA31H1, ADCY8, SLC51A, FAM135B, TMX1, GABRA1, CXADR, PFKM, SAXO6, JAG1, TMEM106B, SLC4A4, RAB33B, VWA3A, SMYD1, SUCLG1, DAGLB, KCNJ15, DNAH6, C1orf159, TMC6, ARID1B, MAK, ETV1, TTC29, PRPS1L1, ACTR3, IL1A, DOK6, LMO4, TMEM184C, ADGRL2, RRAGC, STXBP6, STING1, ACTL6A, DPH6, ALKBH6, SIDT1, CNTN6, ATL2, RAB27B, CNTN1, NSL1, TAFA2, RPS26, SPAG17, ADARB1, TUBGCP3, WDFY1, PSMB2, AP3S1, PCLO, PSIP1, SLITRK6, SLC26A4, AJAP1, NR5A2, BOD1L1, SLC22A14, OSBPL8, ZC3HAV1L, PIGZ, PHF14, INSIG1, SLC28A3, TRIM36, DHX57, ZNF512, HSPA14, NAA11, ACER3, NDUFB5, CALCR, LRRN3, RPLP1, OR9A4, TRPM3, PTPRC, PURG, RETNLB, VSTM4, H1-7, PMP22, LBH, ZDHHC19, DTNBP1, RBL1, LRRC14B, FNBP1L, LRRK2, CLXN, CLDN1, PGM1, RPGRIP1L, CLEC14A, DAB1, KCNJ3, NPAP1, SCFD2, NR4A2, TTC6, PPP1R2, GTSF1L, ZBTB21, PKHD1, MYO16, PLAG1, THBD, ADAMTS9, SLC16A9, KCNV1, METTL4, MEGF9, MLH1, GALM, SPEF2, POU2AF1, TLR4, DSEL, EDIL3, LRBA, PCP4, CHRDL2, POU2AF2, DUSP4, DOCK1, NEMF, CAPN14, C1orf216, CIT, LDHB, TRIM46, TTC14, ZNF592, CLYBL, SNAPC3, TRIM35, CPXM2, PELI2, RNF144B, LNPK, POSTN, NOL10, SLC4A5, LAMB1, NAALADL2, STXBP5, GRIK3, FOXA2, DACH1, CLRN3, LPP, LBR, KIAA1217, MUC1, TRIB1, CACNA1D, SSTR1, MAML3, GREB1, WDR41, PARD3, COMMD8, NR3C1, LRTM3, GLI3, ST8SIA1, SOS2, FOXN2, MARCKS, CHRNA1, CLGN, UQCRH, CDH26, GPR75, TFAP2B, SPOPL, BATF3, TLDC2, GDAP2, COMMD3, FIP1L1, MINDY3, BTRC, XPR1, FIG4, KIFC3, PHF20, SLC71A1, OSR1, SUGCT, PRKCE, FHAD1, ZC3H13, GULP1, LCLAT1, LBP, MUC16, ZGRF1, BTG1, AGBL1, TBC1D22A, PSME4, LARP7, MDFIC, MEOX2, UCHL5, MSH6, FAT2, TPD52L1, ELN, CNTN5, IFT74, MRPL22, LCORL, RNF150, CHAC2, ODC1, NDST4, VRK1, AKAP6, SIAH3, PPP1R36, TSPAN18, STAC, UBN2, PTK2B, ACO1, C3orf38, RRP12, SYNDIG1, PROX1, TAS2R4, CDH12, ONECUT1, NXN, ADGRL4, FH, CAPZA2, BIRC6, NRG3, AP1S3, ALPK3, RNF139, MFHAS1, FSTL4, ASH1L, LRFN3, RSL24D1, ZDHHC17, CPA6, SLX9, TMEM200A, RXRG, ERLEC1, ATPSCKMT, GNB4, TYRP1, SLITRK1, HTR1B, ARL4A, LRMDA, BARHL2, PEG10, YAE1, KLF3, VWA2, MYO7A, PCDH15, BCAT1, CCL8, COL3A1, GABRA6, CEMIP2, RYR3, CYYR1, NDUFB1, ABCC8, ZNF462, COMP, PRSS12, PCSK6, ARAP2, LRRC7, DCLK2, UTP11, TRIQK, EYA3, ZNF326, CA13, FAM78B, NTSR2, ESR1, BDH1, VSTM2L, GEMIN6, NRP1, NECTIN3, HAUS5, IRX1, RYR2, TUFT1, FAM43A, PPFIA2, ADAMTS19, DPYS, MKI67, SLA, TLE3, RGS7BP, GADD45G, ZNF410, LPIN1, SORCS3, SEMA3A, CGN, DLGAP1, BAMBI, SEC23IP, SLC12A6, TTF2, CSMD2, PELO, WIPF1, CDC42BPA, SH3PXD2A, IFT57, ZNF641, MROH8, HNRNPDL, CD302, TIMM22, MAGI2, ADD2, SEMA4D, POU1F1, TECRL, NOVA1, PHYHIPL, EIF5B, MGMT, AMN1, SKOR2, ATP10D, RAB17, SLC4A7, FGD6, DCTN1, ZNF608, KHDRBS3, ACYP2, ETNK1, FBXO2, WASF1, RHOH, TRUB1, SYBU, PTPN4, NOX3, TAS2R1, CHD5, PDK4, ADAMTS18, KCNK12, MTCL2, GHITM, ATP5MK, MSH2, GPR26, BCAP29, TXNDC9, ADCK2, PCDH17, LRCH1, MALRD1, NNT, ST7, ZNF804B, RIMS1, BCL6, POU2AF3, CUBN, SLC27A3, TAS2R3, PCNX1, DPT, LMX1A, LMO1, ADAMTS1, ISL1, KCNQ3, ROR1, ACBD6, MOSMO, MATCAP2, GABRB1, VPS8, NEIL3, GABRB2, RGMB, GSDMC, SASS6, TTC1, MYBL2, RFX7, TES

Column: 12864_2024_10581_MOESM1_ESM.xlsx-Sheet1-Unnamed_5
Genes (1227): BRI3BP, ASNS, RBM24, SLC2A9, PARP1, DACH1, RAB32, PRKAR1A, REEP3, STEAP3, HTR3B, LRRC49, UNC5B, CDO1, STK24, NUDT16, HS3ST1, ADGB, TFAP2B, EQTN, PARD6B, NCKAP1, GATA3, MBNL2, LRRN3, ZNF461, RBL2, AARS1, HSPA8, LSAMP, FSTL5, INO80B, KCNV1, PNPLA1, SEMA4C, USP7, RAB11FIP2, BEND5, ARAP2, RAMP3, CUL3, MARCO, LRRC3B, MAP4K5, TAF7, B4GALNT2, RASSF3, ZNF821, ADCY1, SLC24A4, SLC2A10, MIPOL1, CELF4, TEX36, OTUD7A, KCNJ3, TRIB2, COG6, TMEM150C, RAPGEF5, CCNG1, CHGB, SULF1, ASTN2, PTDSS1, ACRBP, PAX2, UBASH3B, TMEM215, R3HDM1, RIPOR3, PCDH18, C8orf34, ATF7IP, TOX, SOX17, COL11A1, FAM241A, PRTG, RNF144A, IST1, STRADB, BAALC, TBCA, MRPL3, TGS1, IGF2BP1, VRK1, TTC1, PDCL3, TMA7, ERI3, LINGO2, DYNC1I1, CNNM4, PTF1A, AKR1D1, DDX1, PRKAR2B, VWA3B, POC5, SPTLC3, KIF26B, CAV2, HTR1A, PTCHD4, NMBR, HSBP1, LOXHD1, COG5, NGLY1, LGALSL, SUGCT, GJB5, ABRA, ASAP1, UBE2O, NAV3, ZNF770, PLET1, RBFOX1, B3GAT2, ZC3H13, ANGPT1, RNF213, TASP1, SH2D4B, SCYL1, RPL17, EPM2A, RPS6KC1, FRMD8, ZNF704, PTPRZ1, PKHD1, CPB2, NTNG2, TPR, CPNE3, NR2F1, KCNMA1, WDFY1, RGMA, TRIM24, ECT2L, GRIN2A, HARS2, COG3, TFPI2, ASIC2, ATP6V1C1, LIN54, UBAC2, ERAP1, DACT1, RRAS2, RASGRP3, SLC35A5, SLC46A2, MAP7, ANKRD23, ATG5, ZNF366, REL, IKZF2, DEFB112, CIMIP5, ARPP21, CHD4, MSRB2, EXOSC9, CXCL13, ZC2HC1A, JARID2, OSBPL8, SNX3, PDZRN4, BCL11A, UTP11, PDE4D, TOR1B, LPIN1, DSCAM, SNRNP200, WARS2, MTDH, TNFRSF21, VWA5B1, PDCD1LG2, RYR2, TACR3, STK3, TRAK2, EPHA7, VSNL1, SLC20A2, GALNTL6, KCNK2, UNC5D, KDM4C, UFM1, CDC73, MEGF10, ARHGEF12, RFC1, ZNF565, DOCK1, CDCA7L, RSL24D1, KANK1, LPAR5, NEBL, SLC38A4, STXBP5, POMK, ADAMTS3, ELMO1, PLEKHM1, TRIM9, TNS3, CCT6B, FGD4, EXOSC6, GOLIM4, PPA2, DOCK9, GC, STMN2, BCAP29, TRIQK, RTKN, GDF15, SMIM19, TAC1, C1GALT1, NPS, DENND3, GPR141, NR2E1, CHRNA1, PELI2, POGK, CCNG2, NPY, BCHE, SORBS2, LONRF2, MAP3K7CL, ACVR1, MGAT5B, NFKB1, PLOD2, FPGT, SMOC2, NPAS2, ZNF567, PAPLN, CYTIP, SATB2, PTPN4, PCDH9, PGAP1, MEIS2, SPART, HSD17B4, PLCB1, RHOB, PIK3CG, CUL1, TAFA5, MED10, OGFRL1, DIPK2A, CACUL1, NCOA3, CP, ALB, EPB41L1, PFKL, OSGIN2, SETD7, HNRNPU, DNTTIP2, RYR3, EMX2, IRF2, DESI2, AKT3, WDFY3, ZNF804B, LRRTM1, WDR19, TMEM45B, ADAM22, WWTR1, TMEM132E, COL25A1, TMEM71, PDE4B, PAG1, PRG4, GSDMC, SWT1, CIAO1, DCAF17, METTL15, PARP8, FGF14, CDC42BPA, CTLA4, DOK5, RAB27A, RBM25, TANK, SLC4A9, MAPK9, C9orf78, IMPG1, AP1S3, NDUFB6, CCDC40, ZBTB10, HADH, CTNNA2, CBX1, UNC5C, TMEM167A, RIC1, PTX3, STK31, CFAP410, BBOX1, RPLP0, WDR64, GRID2, CAP2, GIN1, ARHGEF10L, NEK11, GRIN2B, E2F7, DCLK2, DNAJB9, KLF12, CERS3, TRMT13, UTRN, UBQLN1, SIX3, CTSL, TPP2, TMEM184C, RIN3, PMP2, ODR4, CITED2, SETDB1, DIAPH3, FTCDNL1, MAT2B, KAZN, KLF2, SLC16A7, FUT9, BCKDHB, CDK20, SATB1, PLD5, EYA2, LTBP1, BTBD10, TFEC, RIMS2, ARNT, EPHA5, ESRRG, TLR4, AQR, THOC3, FAM174B, TLR10, DAB1, MANEA, WNT2, RFTN1, PLA2G4A, RIMS1, ADK, SGO2, ETV1, DMAC1, QNG1, MAML3, FAM110B, UBE2QL1, FRZB, OR7G1, SLC51B, NME9, IL7, SOS2, PON1, SLC39A10, PWWP2A, KIF27, KLF3, SLC28A3, PTPRG, PCCA, MMP15, RB1CC1, MATCAP2, MTX3, ATPSCKMT, TMCC2, BICD1, STK38, STMND1, MOB3B, AHI1, CAV1, CCDC171, CXCR4, CDH20, COL16A1, DND1, PAIP2B, PRKG1, KIAA0586, CCNA2, CCNA1, SPATA6, MGAT4B, ARHGEF26, FARP1, AGO2, GRIN3A, ST7, BOD1L1, SLC5A9, PLPP3, DEPDC1, UGCG, CMTM8, DGKB, ATP10D, ST8SIA2, SLC35B4, SGCD, LRBA, RPL3, KRAS, PRPF38B, LRRC19, PLCB4, GRM1, QKI, GALNT18, NSUN3, ADRA1B, LRRC25, SMAD2, HUS1, ST3GAL1, MRPL22, GLI3, RCCD1, MAST4, CDH6, CLRN3, NRCAM, SEC24D, SCFD2, SORL1, GPR26, HTR3A, STAB2, C2orf81, ANXA3, SLC6A17, AARD, NCOR1, PLK2, PITX2, CFAP69, PCDHB15, NOP2, MGAT5, CDH13, CIBAR1, FAM3C, TNC, CEMIP, ILDR2, MAP3K7, STUM, OTX2, TRAF5, SSTR1, WIPF1, ALKAL1, GKAP1, SANBR, MDFIC, TPMT, MARS2, ITGB8, DYSF, DHX36, PCP4, CTSO, PSAT1, MRPS33, TOR1A, NCOR2, SNU13, COPRS, IQGAP2, GALNT13, ATP5MC3, IGSF3, SV2C, AGL, PCDH15, ANXA2, MAP3K5, TNFSF18, RXYLT1, COL21A1, TSLIG3A, SREK1, MRPL19, RNF217, CNBD2, GTPBP8, MSH4, FAM178B, EIF3E, ISL1, SLC22A16, MMUT, PDGFC, FYB2, JAK1, MCTP2, FBP2, AFM, ALX3, FTL, ANKRD39, SLC7A14, ARRDC4, RAD51AP2, SIX2, TEC, HACE1, GABRG2, BBS7, CAND1, S1PR3, SPEF2, RGS7, KCNIP4, TBC1D5, FZD6, ACVR1C, PRLR, L2HGDH, OLIG3, AANAT, EPG5, FABP6, KCNRG, CORIN, GK2, RFTN2, C10orf67, ALG14, SFRP1, AVPR1A, ZNF134, CD58, TSNARE1, SGCE, SLC2A13, ACTN2, ACTR3, CAVIN4, CEP15, CASQ2, GRIP1, DLEU7, BDNF, CPLX2, ACTRT2, SLC6A5, ADGRG6, ITPKB, SSBP4, UPP2, CXXC4, COX18, IL15, TRDN, ERAP2, LSM5, NDST4, TIAM2, ARMC3, RAP2A, THSD1, DOC2B, CCDC59, TEX47, HELT, CBLB, NR3C1, SASS6, OPCML, CTTNBP2, CD2, SNCAIP, STK33, BTLA, PAM, DAPK1, UTP6, PDCD4, GMNC, NXNL2, LRR1, GUCA2A, DSTYK, FREM2, COX20, FTMT, NUP58, SUZ12, AP3S1, CADPS, PRLHR, HCRTR1, TLR1, PAPPA, NHLRC3, CNGB3, NR2F2, UGGT2, TBX3, PDC, LCORL, SLC44A3, CARHSP1, LRRIQ3, GXYLT1, LBH, DCAF13, FBXO30, PROX1, DCTN6, ACVR2A, JAK2, TMEM117, AGBL4, ZMAT2, DUSP4, HS1BP3, RRAGC, TBC1D22A, PTPRB, FAM107B, KCTD3, WDR54, CCDC141, RMP64, HIVEP3, EFNA5, NXPE2, CCDC54, CHD9, PEX2, THBS4, CDK13, PCED1B, MGST2, FBXO5, ASCC3, KCTD12, TPK1, FASLG, ENC1, HMCN1, ACTL7B, KHDRBS3, NFASC, TLR3, SPIN1, ASAP2, DPH6, EIF5B, CYTH1, FABP5, TM4SF1, PSCA, FOXN2, MRAS, TMEM131, BMP7, SQSTM1, IGSF21, FZD4, BSX, DDX18, GABRB2, GRIK1, ADCY8, MAN2A2, ZNF326, C6orf141, FAT4, PEX13, PRR16, RSPO2, OXR1, RWDD3, RPS6KA1, LRGUK, NHSL1, CPEB2, PRPS1L1, CALN1, KRT72, HDIP1, MOSMO, HDDC3, GFPT2, MFSD11, CRYBG2, SEC23A, BRAF, KCNH8, TRAM1L1, CAMKMT, ATG12, RHAG, GASK1B, MTPN, ARL6IP6, FGGY, ATF7IP2, TLK1, ADGRL2, PRKAA2, SORCS3, CYLC2, AP1M1, ASB17, ADAMTS17, MAEL, SCARB1, LNPK, PDCD6IP, TAS2R1, CDH18, TRPM2, RNF144B, ASZ1, CNTNAP2, BRINP1, NSUN2, SCD5, EDNRA, ADGRF1, ABLIM1, GYPC, PTGES, ZNF638, EYA4, DPP6, HDAC9, NPAS3, TRMT6, SPATS2L, CYRIA, CCSER2, RPRML, NHLRC1, ETAA1, FAM171A1, ZP4, MTFMT, GRXCR1, DAW1, TM4SF4, BCAR3, RAD21, ZDHHC17, CPQ, KIF12, GORASP2, METTL14, STPG2, CUBN, AOAH, ALMS1, MBL2, IL1RAP, TMEM135, CHRM3, CCDC80, ERC2, ATF3, METTL8, SYT10, DNAJA1, FSHB, TMEM260, FAM204A, SNX2, LRP1B, TUSC3, MED13L, SDC2, OSBPL3, JMJD6, PLA2G2D, PREPL, CFAP20, EMC2, RD3, DHX57, PLCL1, MACC1, RPS26, RPL10L, NEDD4, LRRC39, TTC6, THSD7B, ZFAT, LARGE1, COPS4, MYCN, PRMT6, TMTC1, VWA3A, BRPF3, CLMP, RCL1, LTAP1, FAM135B, SPRED2, ETNK1, TTK, UBXN10, AP1AR, CHRFAM7A, SH3BGRL2, RASL12, COPB1, CSMD3, STXBP3, ZNF804A, SMYD3, E2F6, SP3, AK4, HEATR4, TMEM127, POU3F1, SMIM43, DNMT3A, ZFP37, NCAM1, ADGRB1, PHF20L1, SLITRK6, CDCA7, AACS, ACTL8, TFAP2D, KCNA4, DUS4L, GPATCH2, BACH1, GLRB, IGFBP7, GUCA2B, USP20, ANKRD17, BOC, DLG2, CASD1, PRMT3, CYP24A1, PLD1, RAB11FIP4, ABCC8, ZRANB3, ZBTB7C, ZBTB21, PLXNA2, DIRAS2, FGF1, MBOAT2, FOXB1, ZNF683, ACTBL2, ZFYVE1, C12orf42, MTR, FAT3, METTL4, TOP2B, PRDM13, NAA11, KRT71, KCNN2, PTGFRN, KIAA1217, RALYL, TET2, PDHA2, AOX1, NCKAP5, FAM170A, GRAMD2B, PIAS2, ATP1B1, MEIS1, DKK2, ARMH4, HARS1, NANOS1, CLEC14A, HENMT1, SLITRK1, FAM124B, NDST3, PFDN1, SLC31A2, RAB3C, SLC24A2, ARHGAP27, FOXJ3, C6orf118, DCC, BPNT2, IRF5, CHMP1B, MED27, COL27A1, C1QL2, RCOR3, LYG2, CDIN1, HBEGF, DTNA, RAPGEF1, AGMO, KLF4, GREB1, FKBP15, RPH3AL, PCDH7, CD28, KCNF1, LIPI, DRC8, FEZF2, CDH12, NFIB, CHRM2, PELO, PDIA6, CALCR, RGMB, PLA2G2C, NXPH2, ERBB4, ARHGAP24, NUCB2, ZMAT4, CDNF, DHDDS, MXRA7, UNC45A, IPO8, TMEM106B, TES, PGPEP1, TINAGL1, ARHGAP25, SLU7, FGFR2, WBP1, ARHGAP26, LYN, KCNC4, SEMA4D, TNRC6B, ANO3, CNTNAP5, SOX5, SHOC2, RAB28, NOAZFP, LRATD1, WNT4, PIGL, NUMB, DKK1, PNPLA8, CYRIB, EPHA3, ZBED5, NOX3, KDM1B, RFX7, THSD7A, ELOVL4, CDK19, DTNB, CD200, NELL1, TAFA2, CDS1, TBX15, HS6ST3, GRIK2, SEMA6A, CCDC102B, MCHR1, SAMD12, NDFIP1, DPP10, TXNDC9, LEF1, NPAP1, ANLN, FER1L6, ATXN1L, IL26, DENND1B, ARB2A, SHTN1, NMT2, CADM1, TRIM66, NKX6-1, BARHL2, UCK1, CRTAC1, STARD7, RPS4X, PAQR3, HNRNPDL, NENF, ST8SIA5, NCR3LG1, EPSTI1, GPR37, TBC1D16, B3GALT1, NR4A2, SEMA4F, PPFIA2, RMI1, YTHDC2, TUT7, TMEM51, SUCLG1, SERTM1, DYRK2, TBK1, ADCK1, CATSPERE, IFT74, NDC80, ACMSD, TLE4, CALD1, PPP1R9A, INTU, UBXN11, PTGS2, API5, VEPH1, CELF2, METTL23, LRMDA, TMEM65, HNMT, BCAS1, LIN28A, BANK1, GADD45G, AMIGO2, FNDC7, EGLN3, C1orf87, ASCL1, HAPSTR1, WDR41, LRRC7, SUSD1, F2RL2, ARHGEF33, GRIK4, RNF180, MSR1, ESF1, SEC14L1, SHPRH, CELF1, VAX1, DST, FANCL, KCNAB1, PCBD1, TTC34, SLC9A9, FBXL4, LRRC4C, SLC25A4, PSEN2, CASP3, M1AP, EEIG2, RHBDF2, LHFPL6, TMEM74, GPD1L, RIOK2, GNAT3, ATP8A2, SPOPL, OSTN, NEGR1, TACR1, CFTR, TSHZ2, GSDME, KLF5, SRSF3, DBT, ADGRL4, DTNBP1, ACO1, RBMS1, KIF13A, OTP, RUNX1T1, PEF1, SHLD1, RPRM, PUS10, NRG3, FLRT2, DARS1, ACBD6, BMP10, RNF13, PREX1, LUZP1, XPR1, DAZL, PCDHA2, SIM1, ROCK2, TECRL, HK2, ZBBX, KAT6B, CD83, RBPMS, ATL1, SPHKAP, FERD3L, SLC39A8, RAPSN, MBOAT1, AKNAD1, GPC5, PTK2, MPDZ, DOCK8, POT1, EXTL2, FRRS1, RPAP3, POLR1F, PRKCE, NUDT12, AP3B1, DCTN1, NOL4, LCLAT1, TMEM163, ZNF608, AKAP6, PCDHGA1, AFP, ATP10B, IVNS1ABP, RIPK2, ARL4A, OXGR1, PCDH17, PFN2, IK, WDR1, ZBTB40, C1orf94, SLC35F4, SLC30A8, USP36, XIRP2, TMEM132B, ARID1B, PRELID2, DEK, TRIM36, IFNGR1, ARRDC3, TSPYL5, SPATA19

Column: 12864_2024_10581_MOESM1_ESM.xlsx-Sheet1-Unnamed_6
Genes (57): CTCFL, FRMD3, XPO1, NECTIN1, TRPS1, GABRA6, EPG5, KCNJ16, MAP2K6, CDH26, TBL1XR1, BMP7, GABRA1, CSMD3, KCNMB2, PLEKHB1, DNAJC19, CDH4, PLCG1, STAP1, USP34, ASB3, KRT74, UBA6, METTL25, FAM168A, HADH, EPHA5, PSTPIP2, SCFD2, HDDC2, KRT71, TPRG1, IGFBP7, RAE1, TP63, KRT73, TECRL, SPI1, LEF1, RAPSN, CENPC, EPB41L1, LPIN3, RBM38, PSMC3, TMTC2, SLC39A13, SOX2, SPTLC3, MAT2B, PCDH7, CNBD2, CELF1, TFAP2C, GRID2, KRT72

Column: 12864_2024_10581_MOESM1_ESM.xlsx-Sheet1-Unnamed_8
Genes (14): CELF1, IGFBP7, TBL1XR1, BMP7, LEF1, DNAJC19, CDH26, CSMD3, HADH, EPG5, GRID2, PCDH7, EPB41L1, MAT2B

Column: 12864_2024_10581_MOESM1_ESM.xlsx-Sheet1-Unnamed_9
Genes (24): IGFBP7, DNAJC19, KRT71, KCNMB2, PCDH7, EPG5, CSMD3, KRT73, MAT2B, CELF1, RAPSN, TRPS1, BMP7, GABRA1, KCNJ16, GABRA6, LEF1, KRT72, SPTLC3, GRID2, KRT74, TBL1XR1, TMTC2, SOX2

Column: 12864_2024_10581_MOESM1_ESM.xlsx-Sheet1-Unnamed_10
Genes (21): CSMD3, IGFBP7, EPB41L1, KCNMB2, TRPS1, PCDH7, TECRL, GABRA6, EPG5, SOX2, CELF1, SCFD2, TBL1XR1, GABRA1, SPTLC3, BMP7, DNAJC19, CNBD2, PLCG1, CDH26, TMTC2

Column: 12864_2024_10581_MOESM1_ESM.xlsx-Sheet1-Unnamed_11
Genes (19): IGFBP7, BMP7, GRID2, RAPSN, SCFD2, CNBD2, SPTLC3, TECRL, EPHA5, LEF1, CSMD3, CELF1, KRT72, EPB41L1, PCDH7, MAT2B, EPG5, KRT71, HADH
